Source: Rummagene, which extracts columns of genes from supplementary tables. Genes are given as human symbols even where the study used another organism, and not in the table's order.

Genes (19): CD19, CD274, CD4, CD40, CD44, CD5, CD69, CD86, CD8A, CR2, FCER2, IL10, IL4, LAMP2, MRC1, PDCD1LG2, PTPRC, SELL, SPN
Column: 41467_2025_67315_MOESM1_ESM.pdf-0-Target

Genes (42): AR, CALCA, CCL17, CCL2, CCL20, CCL5, CD40, CD70, CXCL11, CXCL13, CXCL16, CXCL9, EGF, HGF, ICAM1, IGF1, IGFBP3, IGFBP5, IGFBP6, IL10, IL13, IL15, IL17A, IL17F, IL1RN, IL2, IL3, IL4, IL5, IL6, IL7, KITLG, PF4, SELE, SELP, SPP1, TNFRSF11B, TNFRSF18, TNFSF8, TPO, VEGFA, VEGFD
Column: 41467_2025_67315_MOESM4_ESM.xlsx-FigS3B_raw-Unnamed_0

Paper: PMC12796310
